Paper: PMC8942222
Gene lists read by software from the paper's tables and supplementary files (Rummagene). Names were converted to human gene symbols, whatever the organism studied; row order is not kept.

Column: pone.0264776.s023.xlsx-Sheet1-Human_Ortholog
Caption: megakaryocytes are given in S19 and S20 Files and for platelets in S21 and **S22**  List of not highly expressed human platelet transcripts found in total thrombocytes.(XLSX)  Click here for additional data file
Genes (1489): SLC37A1, EIF4H, PIGF, GTF3A, CCM2, CHCHD2, TOMM5, NDUFS4, HMG20B, FBH1, IST1, RPS7, BCAP31, UBE2H, RPS14, LPP, MRPS34, FHL2, SMG7, CDKN1A, ARHGDIA, ENO1, DCP2, GRSF1, NRBP1, DNM2, SH3GLB1, SETD3, TRIQK, GSTP1, NCOR1, MPP1, PIAS4, LCP2, CDC42SE2, MTMR10, CD74, PARP6, GTF2H5, PDHB, GPR137B, SEC31A, BTF3, CREM, RAB1A, SRSF9, LAMP2, XK, PPP1CA, IDH3G, RPS29, ZC3H11A, C1GALT1, SACM1L, UBE2J2, PANX1, UBE2Z, PDCD4, KLF3, HSP90AA1, VKORC1L1, AK3, RPL15, UBE2R2, CPT1A, BTBD2, WWC3, KCNK6, SCP2, VAMP8, TMEM60, SYK, BSCL2, HAT1, BACC1, SGMS1, TTC33, HIPK2, UBE2E1, UQCRB, SNRNP35, MEF2C, MCFD2, MT2A, TFPI, ATP6V1D, AP5S1, PIH1D1, BCAP29, RAB3GAP1, SET, TAB2, PABPC1, FAH, P2RX1, CYB5R1, UBE2Q1, DPP9, PSENEN, DAG1, TBC1D13, C19orf53, MEMO1, PPP2CB, CD151, CDC16, MSRB3, SRSF2, NDUFA5, DCAF12, UGP2, SPCS2, RNF181, ADD3, INO80C, TRAM1, HNRNPC, RABGEF1, ESAM, MSI2, GNA12, TPM2, OAZ2, NPC2, EVA1B, JKAMP, GRB2, TRAPPC3, TBXAS1, PFDN5, RBM38, GSTK1, RPL3, ILK, RBBP4, TMEM183A, HIGD2A, HSDL1, PPP1R35, PPP4C, UPF1, UBE2A, ARB2A, PDGFA, FLII, VDAC3, RAB13, ZFAND2A, NUDT22, SNAPIN, RAN, SF3B6, MAPKAPK3, VHL, DCAKD, SQSTM1, C12orf57, TAX1BP3, CDK9, MPC1, UBA3, RGCC, RPS24, ANAPC15, TMEM63A, TINF2, GLRX5, SLTM, CCDC57, PSMC5, PRKAR1A, KLHL6, NDUFS6, AGBL5, TUSC2, SNAP29, PPP1R12C, CTDSP2, TALDO1, HMGCL, ZC4H2, THOC2, RPS11, SDF4, ANKRD13A, JAM3, TOMM6, ZNF438, GNPTG, SNX6, PPIE, HDAC3, SIAH1, NDUFB7, RPN2, EPOR, PPP1R15A, WAC, POLR1D, RPL12, FSTL1, MEIS1, DYNC1LI1, WDR41, FAM177A1, SNX5, HNRNPH1, TIPE1, TM2D2, MBNL1, CDIP1, RALBP1, EEF1D, ETFA, YAF2, RPS19, HOMER2, CPNE1, ST7L, CDIPT, GRTP1, SERPINB1, NCKAP1, TOMM7, WTAP, PSMA1, MCM6, NAPG, EEF1B2, CTDSPL, CAB39, ACTN4, RAB4B, CTNNAL1, ZFAND1, BNIP3L, CDV3, PBX1, CUX1, GPS2, TCTA, U2AF2, STK24, TMA7, MRPL53, USP20, NME2, OARD1, FKBP1B, STX11, C6orf62, ARAF, ANXA3, SEPTIN9, TMEM129, CD82, MTFR1L, ABHD14B, MOB2, TBCB, RPL10, ATG13, PSME1, PIGN, ARPC1A, TMEM248, SPNS1, TSG101, RPL28, ANAPC5, ADAT1, C2orf68, TMX4, CIB1, AURKAIP1, LZIC, FURIN, RAF1, RIT1, LXN, GSK3A, PDCD10, GORASP1, ADRM1, UBE2F, BAD, POC1B, JAK1, CHMP1A, WBP1L, CORO1C, RSRP1, ARMC8, RPL38, CMTM6, AKIRIN1, ASB8, RTN3, GMPR2, ING1, PPP6C, WDR26, DAD1, BLOC1S6, STON2, UBE2L3, PRKCB, PRUNE1, GFI1B, CNN2, UBE2Q2, AP2S1, ARMC7, ATP6V0D1, KCTD9, MTCH2, NKIRAS2, BRD2, TSLIG1, GGNBP2, CIRBP, CTNS, PSMD6, KAT6A, TMEM127, CYB5R4, WIPI2, SERBP1, CORO1A, GUCD1, NDUFB9, CD164, SNRPC, TBC1D15, LMO2, PRDX5, TMUB1, VAMP3, RHOF, MGAT5, NFE2, TMBIM4, SNX2, HINT2, SEPTIN2, VPS26B, ADORA2A, ZDHHC7, RPL24, GDI1, RYBP, RGS3, RTN1, FAM149B1, CDK17, RPL32, ARFGAP2, PAPSS1, CSK, TPGS2, LMAN2, SDHAF2, MRPL34, PSMD4, FMO5, ACTN1, PSMD13, PCGF5, CD40, IRF2, RPL21, EIF4EBP1, PPP2R3C, TBC1D22A, GIPC1, POLR2H, CRBN, BSDC1, SLMAP, SF3B5, PFDN1, CTBP1, CTCF, CDKL1, GMFG, NOSIP, FUNDC2, PBX2, VGLL4, TUBB4B, NUCB1, TOX4, AKT3, VWA8, HCST, ATP6V1F, PDLIM5, DNM1L, CAV2, POLR2J, EXOSC4, SERPINE1, SEPTIN5, KALRN, ARL8B, PGAM1, BANF1, IKBKG, RPS16, GPD2, TMEM9, COMMD7, CDK2AP2, FOXP1, TTC7B, TNK2, GOLGA2, IDH2, PPP1R14A, C1orf198, CDC42SE1, KRTCAP2, MBOAT2, RPL35A, SMIM12, ATP6V0B, DDX5, UBE2B, XPO7, DGCR2, KAT2B, HPCAL1, SP3, EIF4E, PTPRA, GNL1, WDR45, RFC2, EHD1, UCP2, MAPK14, RPLP0, VDAC2, MORF4L1, ADI1, VEPH1, TMED3, UFD1, THOC7, ACAD8, COPZ1, ZDHHC4, DERA, SDC4, LAMTOR2, EPHX2, FIP1L1, SSX2IP, TUBA1B, SSNA1, PLEK, PSMA6, CSRP1, CBX3, TMEM59, FAM32A, GOLGA7, OFD1, NPC1, RPL14, GSR, FAM168B, GABARAP, CDK2, TMED4, C14orf119, RPS23, MAFG, RPL37, PSMG2, RBX1, TMEM167B, RNF24, NTAN1, CMC2, ARL6IP1, PSMB9, TDP2, RPLP1, RPS8, ARPC5, BET1, EIF3K, REEP5, SERPINE2, VASP, TBC1D25, HBP1, PPIF, AGO2, TMEM64, ABI2, RPS10, DLST, EIF2B2, SSU72, RER1, GMPR, PTRHD1, UFC1, PSAP, ST7, AKT2, RAP2C, RALB, RAB8A, DNAJB2, HIGD1A, LPAR5, GSN, TLK1, SUMO3, MOB3C, DHPS, DCAF5, UNC45A, ANKH, KIAA0513, NUDT4, CSNK1G2, TRAPPC6B, COPS5, ARF4, STAG2, PTK2, CYCS, NAA10, AP4S1, SSBP3, FARS2, TFE3, PNKD, UBE2V1, SUMO2, RAB10, MEST, GTF2A2, FBXW11, MDH2, IFRD1, BABAM1, AUP1, UBE2D2, HDHD2, DGUOK, NDUFA2, PELI2, UROD, PABPN1, GNAO1, PTK7, ZFAND6, RIOK3, RPS2, PDCD6, ZNF367, VAPA, CAP1, JAK2, EEF1G, ACYP1, SSR1, KXD1, CRLS1, SPPL3, GALNT2, HPS1, NDUFA1, RENBP, RDH11, C1orf21, CFLAR, DAP, RPL13A, TXNL4A, TBPL1, NDUFA3, MIMS2, SMARCA2, SEPTIN6, NSFL1C, PRKCQ, RPL6, TBL1XR1, PPM1A, NDRG3, UBALD2, MIF4GD, MKRN1, SKA2, UBE2J1, DNAJC4, RNASET2, ATG12, UCK1, RPL4, POMP, TRAF7, NRDC, EIF4A1, MAPK1, GATA2, MAN2B1, SLC6A6, KIAA1328, PCF11, COPA, AP1B1, PCSK7, CASP3, LTAP1, SPCS1, MEA1, IL6ST, FAM3A, CD63, CYB5R3, FUBP1, TIMM8B, NELFB, BROX, TSPAN2, PACSIN2, KCTD2, MAPRE1, NACA, ARRB2, NDUFS5, PRKACA, F2R, GLA, SLU7, CHMP6, SLC25A43, ERCC1, SCRN3, HMGB2, ACADM, CAPZA1, CTDNEP1, WWOX, VTI1B, CALM1, STARD3NL, LMBRD1, RPL11, CD9, CHMP5, HIPK3, SYF2, AXIN1, SLCO3A1, ZFAND3, EIF4EBP2, TAX1BP1, COX6A1, PAPOLA, ANP32A, LIMK1, TRIP4, CHST2, DYNC1I2, STOM, LDHB, PPP1CB, SCFD2, DCUN1D1, PET100, CCDC85B, YBX1, TMEM204, HNRNPH3, KRT8, ASAP2, ISCA1, PTPRJ, PCMTD1, C9orf78, MYCBP2, NAE1, SMYD3, ZNF207, DNM1, PRIMPOL, HNRNPL, SOCS2, COX6B1, BECN1, JTB, BCL2L1, IQGAP2, GPCPD1, SNX12, FLOT1, RTN4, TSPAN18, TCEA1, CLIC4, UBAC1, NAA50, TANGO2, PCTP, SF1, RBMX, HIF1A, CCPG1, TACC3, ARNT, RPL5, HK1, PRCC, OTUD5, AP1S1, NDUFV2, ECE1, MFSD11, PTBP1, NOL4L, NEK7, SPTB, FLOT2, EIF5A, HYI, TMEM165, LZTS2, OCIAD1, TMEM9B, RPS25, CLTA, YIPF6, TRIM13, HEXIM1, WDTC1, KLHL18, NNT, PLXDC2, SLC30A5, DLG1, VMP1, ADIPOR2, SH3BP5L, SH3BGRL2, SLC25A39, ATP6V1G1, DPM2, VPS29, TEX2, NAP1L4, MRPL41, TPP1, NDUFB3, INPPL1, BET1L, LMNA, STAU2, CLIC1, CMTM3, STAT3, PRPSAP1, GNB2, STK38, GUK1, TMED9, NPL, PSMF1, MAPKAPK2, ZEB2, RAC1, GPI, STXBP3, RPL36A, XRCC6, ABCC4, PI4KA, SLC25A3, SEC62, DCAF6, CDKN2C, RPL8, KBTBD2, RPL18, RPS6, MARCHF6, EMC6, ACOT8, YWHAQ, MTSS2, SRSF10, RPS21, SURF1, RSRC2, RAB1B, CISD2, RHOT2, SUMO1, MFSD6, SEC14L1, ACP1, EGLN3, ADD1, RNF7, FAM13B, KIAA1191, DCAF11, NDUFA11, ARID3B, ZFAND5, TMEM222, TAF9, ST3GAL3, RAB5A, ABI1, PTP4A1, BCL7B, NUCB2, STAT6, CHD4, PPP2R5C, ELMO1, TOLLIP, PCMT1, INSIG1, DDA1, NECAP2, RHBDD1, ENO2, UBE2E3, SOD2, UBC, PTPN6, RNF14, RPS15A, LRP12, TXNL1, RPL30, ADAM9, AMD1, ARL6IP5, TRAPPC2, PTGES3, QKI, CSNK1A1, NMRK1, SZRD1, LGALSL, NLK, PARVB, LRRFIP2, RPL7, ROMO1, WASF2, KDELR2, ACTR2, TCF25, PRAF2, RPN1, SLC40A1, RAB3C, CERS2, YIPF3, ITGB1BP1, TRNAU1AP, PRKAB2, CRKL, BRI3, SRP9, DEDD, GDE1, METTL9, AKT1, SFT2D1, PKN1, LAT, KLF9, RPSA, TBC1D17, VRK3, MECP2, RWDD1, RBM39, MTMR12, OSBPL2, TMEM106C, MAF1, SSH2, COX17, SIRT2, CHURC1, SPTSSA, TPD52L2, BTBD6, RABAC1, DNAJC9, SVBP, DPCD, GHITM, DYNLL2, SCAMP2, TMEM11, LAPTM4B, SIN3B, HSBP1, CASP9, NAPA, NUMB, NPEPPS, TRAFD1, CLDN5, MAP3K5, LSM1, YPEL3, SUB1, YY1, COX14, ANP32B, IVNS1ABP, EFTUD2, MIF, POLR2G, AZIN1, KCMF1, CHMP3, NT5C2, HNRNPAB, RHD, SNW1, GNB1, SEC23A, PLEKHJ1, WDR13, ENSA, MKNK1, SMARCE1, GRN, PYGB, RPS5, P4HB, YWHAE, GSS, RPS3A, KIDINS220, ATP1A1, RPL17, RPL27, CYB5D2, LEPROT, SLC3A2, PHF5A, ARFRP1, SARAF, MTSS1, PDIA3, PPP1R10, COTL1, MLLT11, G3BP2, LCP1, TUBB, SRSF6, RBCK1, MAT2B, HNRNPU, PHYKPL, SRP14, MOB4, DAB2, BIRC2, UBE2G1, ATXN7L3, PBX4, RBBP6, STXBP2, CCAR1, GLYR1, THAP11, CHTF8, SKAP2, SNX24, CTSZ, ZC3H7A, CNPPD1, WDR44, GALM, ATP6AP1, RCOR3, LASP1, F11R, PEF1, LUC7L3, C22orf39, MRPS6, USP22, GTPBP1, FBXO9, POLR2E, CRYL1, USP33, RANBP9, HP1BP3, HSD17B3, MBD3, ARPP19, LDLRAP1, MANBA, ORAI2, RFNG, TPM1, TMEM182, CMAS, ACADVL, RRAS, ALKBH5, XPNPEP1, KCTD10, STK16, CDC14B, NENF, UBAP1, TCP1, GPD1L, NOP10, RPL19, SNX3, UNK, SNX1, DNAJC7, BNIP2, AKIRIN2, SORD, AIDA, TAF7, GNA13, ANAPC11, MFNG, AAGAB, IGBP1, MAPK3, DEK, ROCK2, SEC61G, PROS1, NPM1, MAPRE2, WDFY1, TPI1, RPL34, EPB41L3, ATXN2L, SAP18, BSG, MEF2D, GMPS, DRAP1, CTSD, ETFB, TMEM230, HDLBP, QTMAN, CDKN2AIP, NELFCD, ZYX, DNAL4, DCTN2, RPL23A, UBE2C, DYNLT3, SREK1IP1, RHOG, CGRRF1, INPP5K, WRNIP1, PPP3R1, SELP, SMIM7, UBXN6, UBE2K, NPRL3, ABCC5, KLHDC2, TRIM8, CREBL2, ARHGAP4, SUPT4H1, RPS17, COPS3, PIP4K2A, DPM3, PTPN11, ZBTB14, GATA1, UXT, BUD31, NDUFA6, CHIC2, FAM50A, TNIK, HTATIP2, CAPZB, CAMLG, SMS, CLDND1, MSL1, ROGDI, LYN, TRNT1, EGFL7, PSMA3, MBNL3, PAFAH1B1, ARPC4, ELP6, DCTN4, MARK3, PACS1, PRKACB, KIFAP3, MCM7, MOB1B, CSTPP1, ZNF706, CCNG1, UBA1, ARSA, TXNDC5, TSPAN13, GSE1, USP39, FNBP1L, MGME1, DNAJC8, CALCOCO2, MAP1LC3B, CALM2, MAVS, CLPTM1L, CCS, ABHD17A, RPL35, RNF8, VCP, NAA38, FAM107B, ARL2, RPS18, DLG4, ABHD4, SRSF3, LGMN, PRKCD, SRGN, VPS8, PTDSS1, ST3GAL4, TRAPPC5, SEC61B, RPS15, MEF2A, C11orf58, DOK1, SLBP, FBXO7, SEC11A, TRAPPC4, CNST, MRPL28, MRPL37, RPL23, RAP1A, TMEM167A, AFTPH, PDE6D, SYTL4, BRK1, RNF130, IDS, DBNL, CCDC82, SHOC2, HNRNPUL1, STIM1, RPS28, ITSN1, HYCC1, DNAL1, RPS13, SMYD2, EIF5, HDAC1, RPL39, STAU1, GID8, BLOC1S1, ZFYVE21, SF3A1, SRSF5, RPL7A, GLUL, KIAA2013, HNRNPK, DUSP22, RAB5B, SERP1, RPS27A, TNIP1, EVL, RAB11B, TSPAN9, ZNRF2, PPP2R2D, UBE3B, TPH2, CDC42, DYRK1A, ELK3, EPN1, GADD45A, SMAD2, KANSL3, WBP1, GLRX3, RHEB, GRHL1, VPS37A, CLN8, SLC35E1, FOXO3, MRPL51, FDPS, ZER1, RCHY1, SDHA, UBE2D3, PCNP, RAP2B, SF3A2, NEK4, RANBP3, EIF3H, SUPT5H, CTNNA1, DPYD, VIM, RBM4, VDR, PINK1, ATP6V1E1, UBAC2, SKI, NAPB, HTT, NCOA2, HNRNPA1, COQ4, MPL, BID, RAB5C, SDCBP, PSME4, FGFR1OP2, ALOX12, TIA1, CDC42BPB, ZDHHC3, SPSB3, RAD23B, BAG1, TRA2B, CRAT, DESI1, GALNT10, CTNNBIP1, DDAH2, GTF3C6, CALCOCO1, COX7C, WSB2, CHST12, SAXO6, LHFPL2, COX8A, CALU, ADAM10, PUM2, MAP4K2, CAST, UBE2I, MRPL18, ARPC2, GATAD2A, UXS1, TXNIP, NFATC1, GNAI2, RPL10A, SVIL, AK1, SLC38A9, DCK, SRSF4, MTMR2, PSMB8, SCNM1, ANAPC16, RMND5B, GNG5, GLB1, SIAE, SETMAR, RPS20, RPL27A, VRK2, SNX9, SAV1, ZBTB34, STK26, IRF9, BMP6, WASF3, ACSS2, SFXN3, BAP1, HMGN2, RPS26, ABAT, MARCHF8, MBP, ZCCHC17, ATPAF1, SLC25A5, LEPR, MFN2, ASAP1, RRM2, TECPR2, ACCS, RAC2, USP12, AKIP1, SRC, NDUFB11, BAX, SOD1, STARD3, RAB30, ORMDL3, CELF2, USP6NL, DAZAP1, ATP6AP2, FAU, CERS5, RPS4X, ATP2A2, ZMYND11, CAPN2, CHD1L, FBXW5, HADH, NXT2, FAM20B, ATOX1, COQ2, MAP4K5, HBA1, RAB6A, TBXA2R, SNX17, RILPL2, PANK2, MOB1A, MED4, FNTB, PPCS, AP1S2, SH3BP5, CDC34, MYCBP, TMEM258, RNF115, RPL26, AP2M1, EPB41, ITGB5, TBC1D20, CALD1, ARPC3, ANKRD10, ANXA11, MEPCE, TRA2A, CLINT1, PSMC4, AP2B1, WDR45B, PGK1, TVP23B, NFE2L2, ISCU, CSDE1, GTF2B, RPL36, ATP6V0C, CCNI, PLA2G12A, PGD, EEF1A1, RPL18A, PSMA2, AHSA1, TPST2, TSPAN14, CHMP4B, MCU, SP2, MAP1LC3A, ANXA5, GABARAPL2, RPS3, TIMM17B, DRAM1, ZMAT2, ACD, RFX2, RPL31, BBC3, ARL6IP6, OS9, GRIPAP1, POLR3GL, ST13, PKIG, PDAP1, FBXL3, RAB4A, WIPI1, BRD3, MICU1, GIPC3, DERL2, EEF2, CCT8, MTHFD2, NDUFB4, COX7A2, SNTB1, ATOSA, MAP2K2, TMEM256, RBM17, PSMB4, ASH2L, AMN1, JOSD1, STUB1, VAMP5, IGF2BP2, VAPB, RPS12, ADH5, KATNB1, COX20, COX4I1, NEDD8, FHL1, MYCT1, PLEKHB2, JARID2, RPL13, C11orf68, RNF10, SLC50A1, TMEM39B, VPS9D1, CRYM, ING4, ABRACL, TXNL4B, SFPQ, NIT1

Column: pone.0264776.s023.xlsx-Sheet1-Human_EnsemblId
Genes (1487): ADAM10, SEC31A, MKNK1, ELK3, MED4, XPO7, ANXA11, FAM177A1, RHOT2, SPCS2, NDUFA1, PRIMPOL, TBCB, PABPN1, NENF, MGME1, NELFB, ATOX1, NEK4, NDUFB11, VAMP5, CTNS, CTBP1, KANSL3, CDC42SE1, NT5C2, DCAF6, MEMO1, ROGDI, EIF5A, CSNK1A1, FAM13B, RPS29, ARRB2, KRT8, UXS1, IL6ST, OS9, AUP1, MEF2C, C11orf68, COQ2, VDR, HTT, CALM2, PNKD, GNA13, ZC3H7A, EXOSC4, SNX3, SNX5, UBE2E3, RPSA, FAU, SERBP1, STAT6, PPIE, THAP11, PSME1, CCM2, UGP2, RPL17, POLR2H, PSMC4, GLB1, GNAI2, BAP1, PIGN, RPL35A, FGFR1OP2, SKA2, AKT1, RPL36A, WRNIP1, CIRBP, RER1, CD82, SNX1, NDUFB3, NEDD8, ATOSA, ARL6IP6, AKT3, CCT8, CSTPP1, PTRHD1, SEPTIN6, PIH1D1, GRIPAP1, EFTUD2, ARB2A, GSE1, TOLLIP, KRTCAP2, RTN3, SEC23A, PDCD10, MBNL1, TMEM167A, PDHB, C6orf62, DPM3, PRUNE1, ATP1A1, NAPB, BNIP2, TMBIM4, KLHL18, SIAH1, UFC1, RAB1B, SDC4, MAPKAPK3, GOLGA2, AP4S1, CMAS, PDCD6, BTF3, SVIL, RPL12, ZYX, DYNC1I2, JAK1, CD151, TPP1, NSFL1C, RSRC2, GSTP1, MOB1A, RPLP0, RPS6, RMND5B, GSTK1, TIMM17B, ETFA, PRCC, RAB11B, ADH5, SMYD3, RPS2, TAF9, TSPAN13, TBC1D20, RAB10, MFN2, RNF10, RGCC, UBE2E1, ARMC7, MANBA, SH3BP5L, ARF4, RYBP, PUM2, NXT2, ZNF706, GATA2, YIPF6, UBE2Q2, RPL39, TMUB1, ACADVL, ATP6V1D, YBX1, FHL2, UBAP1, GNG5, LEPR, PAFAH1B1, AP1S2, RIOK3, GALNT2, SCP2, AURKAIP1, FAM50A, PABPC1, NUDT4, CYB5D2, SDF4, TRIQK, ZDHHC4, ASAP1, EIF2B2, MTHFD2, DPP9, RPS24, MRPL51, PROS1, F2R, DNAJB2, MARCHF8, CCPG1, NELFCD, LASP1, DYNLT3, PSMC5, NPEPPS, STK26, LEPROT, TOX4, CORO1C, LAT, CHD4, SRSF3, SNX9, CAPN2, HMG20B, SVBP, CBX3, CCDC82, GSK3A, RPL14, AP2M1, FBXO9, COX6B1, CLDN5, CD74, SNW1, GTF2H5, U2AF2, YY1, ATP6V1F, MBNL3, COX7A2, BTBD6, HIGD1A, POMP, HBP1, SNX12, RPS11, DCAF11, AMN1, CHMP6, GABARAP, COX6A1, SKAP2, ATP6V1E1, BRK1, PDCD4, TMEM59, TMEM63A, ECE1, PET100, RPS28, TMEM258, AXIN1, SCFD2, IRF2, PRAF2, CSDE1, PSMB9, RPS3, RPS19, VGLL4, RNF7, TMEM129, ZFYVE21, SRSF4, SAXO6, RFC2, NPL, UBE2K, MTCH2, QTMAN, ARHGAP4, KCTD2, TXNIP, WASF3, SNX24, XK, SNTB1, EEF2, UBAC1, EHD1, CNN2, EIF3H, DCP2, KXD1, ZFAND5, MIF4GD, EPHX2, INO80C, COPS3, FKBP1B, HMGB2, GTF3C6, USP33, LZIC, HNRNPK, RPS4X, C2orf68, SH3BGRL2, HDLBP, COPS5, BRD3, CLN8, KIAA1191, PTK2, SEPTIN9, CHMP4B, VPS26B, IQGAP2, HPCAL1, SUB1, GPD1L, TXNDC5, PSMF1, ATPAF1, EIF5, LXN, TALDO1, ARFRP1, TSG101, GPS2, AKIRIN1, TPI1, TNK2, FSTL1, CDK9, ACTN4, RCHY1, GNB2, RBM38, NPRL3, RAB3C, ZFAND2A, SLC3A2, BNIP3L, LMNA, STIM1, SSR1, ADI1, RPS7, RAC1, ATXN7L3, RFX2, RPS15A, CDC14B, CHTF8, RPL31, PTPN6, ADIPOR2, BSG, NLK, HINT2, VMP1, RPL10A, COPZ1, ARFGAP2, LGALSL, TMEM167B, MIMS2, SRSF5, VTI1B, JOSD1, FAM168B, SLC50A1, ZBTB14, CALU, ITGB1BP1, SLTM, SNRPC, RPL21, STOM, RAC2, C1GALT1, MSRB3, KLHL6, IDH3G, CALM1, WTAP, HIPK3, PDGFA, WIPI1, GRSF1, NRBP1, SP3, SRSF10, PARVB, ARID3B, ZFAND3, NUCB2, SH3BP5, PIP4K2A, RPLP1, SDCBP, AP2S1, NDUFS4, SSBP3, SLC25A5, CCNG1, TLK1, BANF1, TAX1BP3, CYCS, UBE2A, CHST2, BSDC1, RAB5C, STAU1, GNL1, CALCOCO1, P4HB, PANK2, TOMM7, SMIM12, BID, TUBA1B, GLYR1, STXBP3, SERP1, DDA1, ADAM9, STK16, CUX1, RPS10, PIGF, ZMYND11, SLC6A6, LGMN, GSS, GNAO1, SYK, IDS, RHEB, AAGAB, FLII, SUPT4H1, SRSF6, CLIC4, GMPR, MT2A, RPS3A, AFTPH, MAP1LC3A, KIFAP3, NUCB1, JARID2, SLC25A3, UCK1, LMBRD1, CCS, C19orf53, ASB8, SQSTM1, CDKN2AIP, MGAT5, TCEA1, DNAJC9, COQ4, CDC34, TRIM13, CAB39, LZTS2, ZFAND1, FBXW11, SNX6, ENO2, PPP1R15A, UBE2G1, KCMF1, RPL11, FNTB, PKIG, RPL7, TUBB4B, SMIM7, TPST2, LAMTOR2, FNBP1L, MFNG, GMPR2, CISD2, UBC, PSMA3, TRIP4, NPC1, CFLAR, RNF130, CNPPD1, RAB1A, GADD45A, RPL35, CTNNBIP1, ACAD8, WDR44, ANKH, KCTD9, MRPL37, MICU1, TSLIG1, SYF2, ARL2, UBE2C, BROX, C22orf39, WWC3, CD63, SPCS1, MBP, USP22, G3BP2, UBE2B, TMEM9, DLG1, TMEM204, AK3, GID8, PLEK, SZRD1, MCM7, GIPC1, NAP1L4, NAPA, MCM6, CHST12, NUMB, PAPSS1, ST7, STARD3NL, FAM107B, STXBP2, EIF4EBP2, COX20, RHBDD1, NTAN1, GSR, GALM, CYB5R4, SRP14, PEF1, SEC61B, CDKN2C, NAPG, SLCO3A1, MORF4L1, PPP6C, SRGN, MEPCE, PIAS4, RPL37, PTDSS1, ESAM, RAB6A, BABAM1, NOP10, MTMR12, MAF1, VPS8, BLOC1S6, NOL4L, VPS9D1, ACD, SAP18, MARK3, CASP3, CPT1A, KIDINS220, MRPS34, NDUFA3, NDUFA11, CHCHD2, GTF2A2, VAMP8, CHMP3, PPP2R2D, GLA, PPP1R14A, CAP1, USP6NL, PLXDC2, CCDC57, LRP12, WDR13, MRPL18, SEPTIN5, TMEM11, SEC62, STAG2, RHD, RPS16, MAT2B, UFD1, ABCC5, VKORC1L1, UBE2J1, TIMM8B, RANBP3, HNRNPA1, PRKCQ, PRKACB, LTAP1, ARL6IP5, DUSP22, PTPN11, KALRN, MAPK14, MEF2D, RPL36, GATA1, MAP4K2, NFATC1, SORD, HCST, MKRN1, TBC1D13, VASP, SLC25A43, WIPI2, PDIA3, PPP1R35, RPL23, KIAA1328, KAT2B, CMC2, SUMO2, ANKRD13A, RAB13, TBXAS1, ENSA, FOXP1, RABGEF1, PCTP, PPP1CA, CALCOCO2, CLDND1, CTDSPL, BUD31, RPL34, ACSS2, SSU72, TRA2A, MBD3, RAN, DEDD, ABHD17A, PPP2R3C, HDAC1, RAF1, MPC1, PLEKHB2, TBC1D22A, PGD, DNAL1, TRAPPC6B, RABAC1, UNC45A, ATXN2L, GTF2B, MAPK3, VAPA, CELF2, MLLT11, ADD1, FBXO7, TRA2B, PRDX5, UBE2F, DESI1, YPEL3, CRYM, NUDT22, PRKACA, EIF3K, SF3B5, LCP1, RALBP1, BIRC2, ACCS, ROCK2, CIB1, RPL3, COTL1, ZDHHC3, YWHAE, WDR45, HBA1, RPL23A, ZNF207, ANAPC11, DAG1, TFPI, ZCCHC17, MEA1, WDTC1, TRAPPC2, LIMK1, TIPE1, SSNA1, DRAP1, ZC3H11A, IRF9, BET1L, BACC1, RBX1, UBA1, RPS21, BRI3, PRPSAP1, GLUL, SMS, RPL10, MRPL41, PSMG2, MBOAT2, DNM1L, PCGF5, TPM1, AKIRIN2, TMEM60, TMED4, FMO5, DAB2, GPD2, HSD17B3, DERL2, RRAS, LCP2, GTPBP1, F11R, PSMA2, EIF4A1, BAX, GFI1B, CDIP1, UCP2, NDUFV2, AP2B1, DYNLL2, HP1BP3, TRAF7, NCKAP1, RNASET2, CRKL, C1orf198, TMEM256, VIM, UBE2H, MOB2, PTPRJ, BAD, GORASP1, BECN1, RAB4B, OFD1, TINF2, HNRNPH1, RPL4, DAZAP1, SIRT2, SDHAF2, P2RX1, GATAD2A, PINK1, CDK17, NAE1, STUB1, SERPINE2, ANXA5, METTL9, MOB1B, UBE2Z, FLOT2, USP39, CORO1A, ARPC2, UBE2L3, CDC16, PRKCD, DOK1, GUCD1, DYRK1A, HIGD2A, SHOC2, PRKCB, ITGB5, MEST, CAMLG, PSMA1, PCF11, FAH, ACP1, MSL1, TACC3, RBMX, PELI2, MAPRE1, PFDN1, TMEM39B, PRKAR1A, TMX4, NAA38, SLU7, KDELR2, RFNG, ANAPC5, VHL, EGLN3, COX14, SRC, ARL6IP1, REEP5, PSMD4, MTMR10, FAM20B, SRSF2, OCIAD1, NKIRAS2, RNF14, NAA10, ERCC1, ACTN1, RPL28, RANBP9, FAM3A, RGS3, TNIP1, TMED3, SEPTIN2, RWDD1, UNK, CALD1, PDLIM5, CYB5R1, KIAA2013, AKIP1, UBE2R2, UBE2J2, MAVS, RTN4, MEF2A, WBP1L, DCUN1D1, PKN1, TCP1, PSMB8, MYCBP, LPP, CHMP1A, PCSK7, SIN3B, ACOT8, UBE2D2, CMTM3, POC1B, GALNT10, RDH11, DYNC1LI1, SNX2, NDUFA5, ORAI2, SERPINE1, PRKAB2, RAD23B, POLR1D, BBC3, CHD1L, FUNDC2, CAST, HDHD2, SNX17, MAP3K5, CMTM6, SPTSSA, PARP6, KCNK6, AK1, PHF5A, XPNPEP1, MAN2B1, CDK2, LRRFIP2, HNRNPAB, RHOF, DNAJC7, ARPC1A, CD40, CDC42BPB, COPA, LSM1, DPYD, TPH2, SPTB, FDPS, TBC1D17, JAM3, NFE2L2, PTK7, ANXA3, ARPP19, POLR2E, TBC1D25, AKT2, RPS27A, LMAN2, RAB30, AGBL5, KBTBD2, EVA1B, RAB8A, NCOA2, RAP1A, TDP2, HIPK2, RNF8, DHPS, PACSIN2, VWA8, DEK, ZEB2, CHURC1, RPL13A, ING1, SSX2IP, ACYP1, CTNNA1, UQCRB, FLOT1, VCP, VPS37A, CDKN1A, PCNP, NRDC, ARPC3, ARPC5, CSRP1, JTB, SYTL4, DDAH2, MCFD2, GUK1, JAK2, CHIC2, ELP6, ABHD4, SOCS2, PSMB4, RBM39, UBE3B, TMA7, DCAF5, GNB1, CAPZA1, NEK7, AP1B1, SF3B6, TMEM165, PI4KA, GLRX5, ARAF, TAF7, PCMTD1, UBE2V1, TCF25, RPS12, SGMS1, NDUFS5, ANAPC15, GRB2, EPB41, CSK, CPNE1, CDV3, ATP6V0B, CDC42, RPL26, ST13, TMEM106C, HNRNPU, PDE6D, TPM2, INSIG1, SIAE, RPS17, TRAPPC5, MEIS1, BTBD2, TSPAN2, C9orf78, SLC38A9, ATG12, FARS2, CTCF, SOD1, RPL32, SMYD2, GRN, DNM2, USP20, RTN1, PBX2, COX17, FBXW5, SF3A2, TUBB, CDK2AP2, MRPS6, BCL2L1, MAPK1, TTC7B, WDR45B, PDAP1, OSBPL2, RPS20, MARCHF6, GHITM, WDFY1, NACA, ST3GAL4, CRBN, NPC2, MDH2, GGNBP2, PPCS, UROD, MRPL53, ARPC4, CRYL1, PBX4, SREK1IP1, HEXIM1, RHOG, FHL1, NPM1, ANKRD10, ZC4H2, TTC33, PSMD6, SF1, RPL15, STAU2, TNIK, KCTD10, ATP6V0C, BLOC1S1, GOLGA7, ST7L, IKBKG, ARL8B, ALKBH5, MAPKAPK2, MAP4K5, TRAM1, BET1, NIT1, LPAR5, RENBP, GNA12, CREBL2, ABAT, PBX1, BMP6, UBAC2, RPN2, SEC14L1, MYCBP2, DRAM1, JKAMP, IGBP1, RPS26, CAV2, WWOX, DDX5, PPP1R10, HNRNPH3, FAM32A, FBXL3, AGO2, KLF9, ATP6V1G1, RIT1, MAFG, KATNB1, PACS1, UBE2D3, ZMAT2, MTSS2, PSMD13, GDE1, RPL13, ANP32B, DPM2, DNAL4, TMEM127, CTSD, NME2, TPGS2, PTGES3, MFSD6, NDUFB7, ADORA2A, HNRNPUL1, RNF115, ABCC4, INPPL1, RAP2B, PPP3R1, SELP, CASP9, SLC35E1, ATP6V0D1, TMEM230, TVP23B, PPM1A, LAMP2, NOSIP, ABI1, ATG13, MYCT1, POLR3GL, TEX2, SLC30A5, PTPRA, FOXO3, SRSF9, RBBP4, STK38, TRAPPC3, ANP32A, TSPAN18, STX11, HNRNPC, ALOX12, HMGN2, UBA3, ZNF367, HSBP1, C1orf21, RBCK1, RPL18A, EGFL7, TRAPPC4, RPL38, BCAP31, ADRM1, PPIF, ITSN1, GDI1, ATP2A2, TMEM182, IGF2BP2, ARMC8, DCAKD, PGK1, PLEKHJ1, AP1S1, CD164, TBPL1, RPL24, STAT3, SEC11A, STK24, DCTN4, TMEM64, EEF1B2, GIPC3, IST1, NDUFA2, SSH2, RPL27, SFPQ, KLHDC2, CLTA, AZIN1, INPP5K, GMPS, LHFPL2, TCTA, MTSS1, RPS23, NDUFB9, TRIM8, VDAC3, RPN1, PTP4A1, PYGB, TAX1BP1, SACM1L, CTNNAL1, TBXA2R, DAD1, HOMER2, BSCL2, RALB, CTSZ, HYCC1, SUPT5H, PLA2G12A, SLMAP, EIF4E, BAG1, POLR2J, TSPAN9, AHSA1, GPR137B, FIP1L1, RAB5B, DNAJC4, MTMR2, RPL8, HK1, GABARAPL2, ISCU, CERS2, WAC, NDUFB4, RPS5, PFDN5, SPPL3, C11orf58, NAA50, RNF24, COX4I1, SET, SETMAR, DGUOK, SMG7, HDAC3, STON2, KLF3, RPL6, NDUFA6, TANGO2, ISCA1, DBNL, ILK, CDKL1, UBE2Q1, TRNT1, ZER1, ETFB, UBXN6, RPL7A, RPS18, CLIC1, LUC7L3, DLST, ASAP2, ST3GAL3, TSPAN14, ZNF438, ANAPC16, BCL7B, ADD3, UBALD2, HAT1, CTDNEP1, NFE2, RAB3GAP1, SLC25A39, MFSD11, RPS13, CDIPT, SUMO1, GTF3A, SAV1, PPP2R5C, FURIN, GRTP1, SLC40A1, CLPTM1L, MAPRE2, UPF1, LAPTM4B, ORMDL3, SH3GLB1, XRCC6, PPP4C, ENO1, KAT6A, BRD2, RAP2C, PCMT1, MAP1LC3B, OTUD5, RCOR3, GMFG, NDRG3, EEF1A1, VDAC2, RRM2, SUMO3, ASH2L, PSME4, HSP90AA1, SMARCA2, EIF4H, RPL27A, LYN, AMD1, PANX1, EVL, DPCD, SKI, TMEM9B, ATP6AP2, TMED9, TPD52L2, RBM4, AIDA, ZNRF2, TMEM222, MTFR1L, SPSB3, RAB4A, DAP, SLC37A1, VAMP3, VRK3, SERPINB1, HYI, SRP9, SNRNP35, TAB2, SARAF, ABHD14B, ADAT1, MOB3C, SF3A1, GNPTG, KIAA0513, EEF1D, VRK2, GPCPD1, OARD1, GRHL1, FAM149B1, CLINT1, RPS25, GPI, TMEM183A, CHMP5, THOC2, CD9, RBM17, RSRP1, DCK, MPL, CAPZB, TXNL4B, TBL1XR1, RPL30, RPL5, SPNS1, VPS29, VEPH1, UBE2I, WSB2, TXNL4A, IFRD1, WDR41, CCDC85B, ARNT, SCAMP2, MPP1, YIPF3, RNF181, SFT2D1, USP12, THOC7, COX8A, DGCR2, NCOR1, TM2D2, PGAM1, CGRRF1, CYB5R3, DNM1, PTBP1, RPL19, LMO2, ELMO1, CCNI, DLG4, TFE3, SNAPIN, TOMM5, HTATIP2, YWHAQ, NNT, DCAF12, CRLS1, RPS15, SMAD2, TBC1D15, EPOR, COMMD7, RPS14, CTDSP2, UXT, TRAFD1, PSAP, SDHA, C12orf57, MRPL28, IDH2, FUBP1, CNST, QKI, TOMM6, RPS8, MRPL34, EPN1, SEC61G, SLBP, PAPOLA, GSN, NMRK1, DERA, POLR2G, HADH, EEF1G, ROMO1, EIF4EBP1, TECPR2, RILPL2, STARD3, SMARCE1, WASF2, FBH1, C14orf119, ZDHHC7, ZBTB34, CERS5, EPB41L3, HIF1A, ARSA, MECP2, PPP2CB, TRNAU1AP, EMC6, ABRACL, ACADM, NECAP2, OAZ2, CDC42SE2, GLRX3, RAB5A, HMGCL, CREM, CRAT, ATP6AP1, ZFAND6, RBBP6, YAF2, CCAR1, SNAP29, HPS1, AP5S1, HSDL1, WDR26, DNAJC8, TIA1, PPP1R12C, IVNS1ABP, WBP1, ARHGDIA, SETD3, RPL18, LDHB, MOB4, PPP1CB, MSI2, ABI2, CSNK1G2, PSMA6, TUSC2, MAP2K2, NDUFS6, PHYKPL, MIF, DCTN2, TXNL1, SP2, HNRNPL, BCAP29, LDLRAP1, PSENEN, COX7C, TMEM248, SFXN3, VAPB, MCU, SURF1, ING4, ACTR2, SCRN3

Column: pone.0264776.s022.xlsx-Sheet1-Human_Ortholog; pone.0264776.s022.xlsx-Sheet1-Human_EnsemblId
Caption: found in megakaryocytes are given in S19 and S20 Files and for platelets in **S21**  List of highly expressed human platelet transcripts found in total thrombocytes.(XLSX)  Click here for additional data file
Genes (114): UQCRH, RHOA, ATP6V0E1, RGS18, F13A1, PTMA, SEPTIN7, CAPNS1, WBP2, DNAJB6, ITGB1, PTPN18, OST4, DYNLL1, CD99, SH3BGRL3, PKM, FAXDC2, BIN2, NAP1L1, DAZAP2, MTPN, PDZK1IP1, RNF11, OAZ1, ARF1, R3HDM4, ASAH1, SNN, ACTB, PPIA, NT5C3A, GP1BB, CALM3, PTP4A2, FTH1, PPDPF, MYL6, MYH9, PTPN12, TMSB4X, RAP1B, FERMT3, TSC22D1, SH3BGRL, CST3, TRAPPC1, PARK7, EMC3, RPA1, FCER1G, SKP1, PDLIM1, HMGB1, PRDX6, ITM2B, ZNF185, TAF10, FKBP1A, YWHAZ, WIPF1, SSR4, VCL, TPT1, DMTN, SMOX, NUTF2, MAX, RNASEK, CTSA, EIF1, RPS27, EIF4G2, GRAP2, CA2, ADIPOR1, ATF4, ITGA2B, MMD, ITGB3, PFN1, LIMS1, UBB, PTGS1, FKBP8, UBA52, TAL1, NCK2, MSN, ALDOA, EIF2AK1, SAT1, TMEM50A, TPM3, ARPC1B, LAMTOR1, B2M, APP, CFL1, GPX4, MFSD1, MYL9, YWHAH, TLN1, DYNLRB1, ODC1, USF2, RAB11A, NCOA4, GPX1, H3-3A, TPM4, WDR1, MARCHF2

Column: pone.0264776.s020.xlsx-Sheet1-Human_Ortholog; pone.0264776.s020.xlsx-Sheet1-Human_EnsemblId
Caption: orthologs. The list of orthologs of thrombocyte transcripts found in megakaryocytes are given in **S19**  List of highly expressed human megakaryocyte ortholog genes found in total thrombocytes.(XLSX)  Click here for additional data file
Genes (454): NDUFAB1, RPL18, TMEM14B, RPL19, PTMA, OAZ1, RPL6, NACA, RPS5, RPL10A, UQCRB, CLPP, EIF4A1, MDH1, PRDX1, PSMD8, MRPL51, NDUFB8, PGLS, FKBP2, SUB1, IMPDH2, PIH1D1, RPS25, ARPC1B, BTF3, RPL37, RPS4X, RPL14, TMSB4X, SNRPC, RPS12, DYNLRB1, BUD31, SDHB, DCTN3, EIF4EBP1, BSG, B2M, RPL21, RPSA, STX8, HSBP1, MRPL14, WDR18, RPL27, NDUFB9, ANAPC15, ATIC, PIN1, RPL36, HMGN3, NDUFV1, FAU, SET, LAMTOR2, NDUFB11, BACC1, H3-3A, AATF, RPL22, GSTP1, RPS29, RPL18A, MT2A, TRAPPC5, AURKAIP1, CKS1B, ANAPC11, FBL, NDUFB5, CCDC167, CNPY2, TOMM5, SARNP, COX8A, RBX1, PSMB5, COX6A1, COX14, RPL23, EEF1G, APOO, HNRNPA1, RPL7, PFDN2, SLC25A37, UXT, PSMB3, NDUFA8, RPL39, CST3, CDC27, SSR4, TOMM7, RPL11, MRPL53, GPX4, VDAC2, TMEM258, PSMD6, PABPN1, MRPL20, NDUFA2, NUCLEOLIN, LDHA, LSM7, MYL6, SRRM2, FTH1, NDUFB4, NDUFS6, TFDP2, EEF2, ARL6IP4, S100A10, HSPA8, SMC4, TUBA1B, RFXANK, POLR2L, UROS, CDKN3, MDH2, SNRPA1, CCT6A, UQCRH, CYBA, ATP6V0B, RPS13, SAP18, SLIRP, PSMB1, NOP56, ETFB, SNRPD1, HMGB1, SEC11A, RPL10, COX4I1, PFDN6, PHPT1, PTTG1, GTF3C6, NDUFAF2, CHCHD2, RPL35, RPL31, CCNH, CCT4, CALR, RPL27A, EIF5, HBA1, TRAPPC1, SKP1, QTRT1, SF3B2, EIF3D, MRPS34, PGK1, TESC, RWDD1, TALDO1, SEC61G, SLC25A39, RPS15A, RPS21, RPL3, MIF, MRPL33, EIF6, UQCRQ, GP1BB, NPM3, NOP10, CYC1, DESI1, RPS23, CALM2, RPL28, CHCHD10, NDUFA11, MRPL22, ESD, TOMM6, RPS17, SEC61B, PPP1R14B, STOML2, PARK7, RPS3A, GABARAP, GTF2A2, PEBP1, NDUFS3, CCT8, ATOX1, PSMD4, ERGIC3, TPI1, LAMTOR1, RPLP0, RPS16, CLTA, MRPL41, DYNLL1, RPS15, DAD1, NDUFS8, CAPNS1, FUS, PSMA1, RBM8A, ENO1, TPRKB, RABAC1, TIMM13, SRRM1, PSMD11, PPIB, POLR2H, NDUFV2, SLC25A5, HIGD2A, EIF3G, RPL15, RPL32, NDUFB3, COX7A2, GMFG, NAA38, RPL8, ENY2, RPL9, C19orf53, UFC1, RPS14, RPS8, EIF3K, NDUFS4, BAX, EEF1D, RPL38, CTSC, HINT1, RPS10, LSM5, MRPL27, MZT2B, PSMA4, CKS2, NDUFA1, SERBP1, UBC, FCER1G, HMBS, MAGOH, RPL30, EIF1, ANP32B, NAP1L1, SRP14, EMC6, RPL24, PRDX4, TPM3, EIF3E, MRPL9, EEF1B2, HMGA1, BABAM1, TIMM10, MRPS15, RPS27A, ALDOA, NDUFS7, CD63, NDUFB7, CCT3, PSMB2, HMGN2, PRMT1, TECR, UBB, TRAP1, CFL1, TPT1, PPIA, EEF1A1, DPY30, PEMT, RPS18, FDPS, HINT2, AP2S1, COPS3, SSBP1, LDHB, C1QBP, RPL13A, TMEM141, MGST1, SNRPG, MRPS24, SNRPE, ATP6V1F, BANF1, APRT, HSPE1, RPS9, GYPC, DBI, RPL26, METTL5, EIF3C, MRPL12, ZNHIT1, UBE2C, RPL35A, TXNL4A, SLC25A3, MRPL43, RPL34, GTF3A, NAE1, SF3B5, PHB2, OST4, ST13, MRPS6, RPS28, DHPS, TRMT112, TAF10, NDUFS5, APOA4, GPX1, TXNDC17, SSB, NDUFA12, ARPC1A, VAMP8, RAC1, UROD, RPS2, POMP, ROMO1, RPL13, ACTB, BLOC1S1, TMEM147, STUB1, HSD17B10, TIMM8B, NME2, HSP90AA1, U2AF1, MRPL36, SNRPD2, RPL4, RPS19, PFN1, HSP90AB1, YIF1A, RAN, PSMA6, TBPL1, COX7C, TUBB4B, RPLP1, CLIC1, COX6B1, RPL7A, ALAS2, NOP16, MRPL21, PARP1, RPL5, RPL17, RPL22L1, NHP2, UBA52, SF3B6, ERH, DDT, TSSC4, RPS6, PSMB6, RPL12, ARHGDIA, AKR1A1, BRK1, AHSA1, PSMA3, YBX1, RPS20, SRSF7, SRM, PSMA2, TMEM126A, RNASEH2C, PRELID1, TMEM256, GLRX3, RPS11, SH3BGRL3, NEDD8, AARSD1, HNRNPC, RPS27, ZNF706, MRPL24, GLRX5, STMN1, PPA1, PSMB7, LUC7L3, RPL23A, HSPD1, GUK1, ARPC3, PRDX6, NPM1, GNG5, TMEM160, RPS7, PABPC1, APLP2, PFDN5, PRDX2, RPS26, NDUFA7, EMC4, PDCD5, KRTCAP2, PGAM1, NARF, MRPL23, COX5A, TMA7, CALM1, RPS3, BLVRB, EIF3M, RPL36A, NDUFB2, PRDX5, RANBP1, TBCB, HSP90B1, SOD1, HMGB2, RPS24
